Paper: PMC10017473
Source: Rummagene, which extracts columns of genes from supplementary tables. Genes are given as human symbols even where the study used another organism, and not in the table's order.

Column: Table_1.XLSX-Sheet1-Symbol
Caption: 763 ferroptosis and iron metabolism-related genes (FIRGs) were screened out (as shown in the **Supplementary Table 1**)  The total of 763 FIRGs screened out from the FerrDb database and MsigDB database  Click here for additional data file
Genes (737): DNAJC24, ATG4D, TFAP2A, COX10, LCN2, SCD, HAGH, PLIN2, CYP4F22, CCND1, REV3L, CTNS, CYP4F2, NDUFS8, APBB1, CFAP276, GYPC, AMBP, ADD1, CYP2S1, SLC25A39, RHD, TTYH1, UGT1A1, CYP11B1, HSCB, HIF1A, SLC66A2, KEL, CYP27C1, AKR1C3, MAFG, ATP6AP1, MXI1, BMP6, BNIP3, CAPG, SLC22A17, HERPUD1, ADD2, TCEA1, HIC1, BNIP3L, TBXAS1, MELTF, ZFP36, ALKBH8, CYGB, ATG16L1, AGMO, PLOD2, VEZF1, HAAO, NGB, TSPO, HMBS, MMGT1, SRRD, CYB5R4, SLC25A38, DDX11, SLC2A8, NDUFS7, PPP2R5B, NOX4, C1QA, GCLC, BLVRA, TCIRG1, ARL2BP, BDH2, MAPK3, POLD1, FLVCR1, GABARAPL2, RHAG, CAV1, FAXDC2, ABCC1, CYP4F11, AIFM3, TF, HSPA5, CYP4F12, ACKR1, LRP10, TSPO2, CYP4A11, CALR, HJV, P4HA1, SLC25A28, RB1, CLCN3, SLC2A3, RPS27A, GYPB, GYPE, FOXO3, EGLN2, PTGS2, SLC6A9, CYP2F1, HRG, ATG5, FECH, YPEL5, CIAO2A, ZNF419, P3H3, P4HA3, VMA12, MOCOS, PAH, CYP4V2, UROS, NRAS, EIF2AK1, TUBE1, CYP4F8, YAE1, ATP6V0E1, ATP6V0A1, CIAO1, BMAL1, CAND1, CDR2, IDH1, GABARAPL1, EGFR, DDIT3, HRAS, TMEM14C, ABCB6, BSG, TFDP2, ACSL6, RELA, HSF1, ATF3, NOX3, FXN, KAT2B, CA1, HMOX1, CIAO2B, XK, HBA1, OPTN, VEGFA, XPO7, TNRC6B, DUOX2, MKRN1, CYP2R1, DAAM1, FTO, DCAF11, SLCO1B1, CYP24A1, POLE, PPEF1, ALOX15B, YY1AP1, IFNG, TSPAN5, STEAP1, CYBRD1, PPAT, BACH1, AKR1C2, PROM2, IL33, KRAS, CARS1, ALOX12B, CYP2D7, OXSR1, GDF15, JMJD6, CYP27B1, CDKN1A, SLC39A14, NCOA4, LMTK2, TYW1, ATP6V0D1, MFHAS1, TET2, ATP6V0D2, HYAL2, TFR2, CCDC28A, PDZK1IP1, SRC, CYP4B1, CYP1B1, EPAS1, RSAD2, MAP2K3, CYB5R2, P3H1, CYP21A2, FTMT, TNS1, GSTA1, TRIM58, SLC39A8, CYP46A1, CA2, SNCA, ATP6V1E2, MAPK14, ACSL4, HDGF, SLC7A11, LTF, FTHL17, SLC2A6, CYP2D6, FBXO9, OGFOD1, HIF1AN, CA9, CYP2C9, TLR4, SDCBP, PGD, LIAS, AGPAT3, SLCO2B1, PRKAA2, BTRC, P3H2, FLT3, FADS2, TXNIP, MSMO1, ALKBH3, NOX5, PLOD3, EIF2S1, LMO2, CYP2C19, CYP3A4, ATF4, ATM, SLC11A2, CYP3A5, RBM38, PGLS, PC, NEO1, SKP1, SDHB, RCL1, MDM2, SLC11A1, FDX2, SYNJ1, CTSB, ASIC3, SAT1, CXCL2, SLC48A1, YWHAE, NUBPL, BID, ZFP69B, XBP1, WIPI2, USP15, GABPB1, SOCS1, MT1G, AGPAT4, TMLHE, CYP2C8, SLC22A4, TFRC, MGST3, TSC22D3, ATP6V1A, MT3, NTHL1, NFU1, CDC27, GMPS, ATP6V1G3, CYP3A7, ENPP2, RIOK3, ADIPOR1, CYP4A22, CYP8B1, KDM3A, MMS19, TET1, SPTA1, HBB, MBOAT2, DNM2, EPOR, ETHE1, SLC6A8, LURAP1L, RRM2, TNFAIP3, PHF8, BRIP1, ATP5MC3, LPCAT3, STEAP3, CHMP5, ADI1, NFE2, PSAT1, BBOX1, AKR1C1, COX15, G6PD, NOS2, SC5D, ABCB7, ATG13, TPH2, ELL2, ALKBH1, HEBP1, ATP7A, SLC30A1, BLVRB, ATG3, MUC1, BTG2, CLTC, HELLS, SEC14L1, KLF3, IBA57, TYR, ISCU, JDP2, NDOR1, AHSP, PSMD9, CUL1, BTBD9, HAMP, SRXN1, TYW1B, GDF2, SLC10A3, ATP13A2, RANBP10, PRKAA1, H4C3, PHKG2, ETFDH, CYP2C18, TMCC2, NDUFV2, NFE2L1, PIGQ, OSBP2, GOT1, MUTYH, ERMAP, FOXJ2, SPTB, TXNRD1, RTEL1, TPH1, XDH, FBXO7, RNF19A, CYP4Z1, NUBP2, IL6, SLC40A1, PML, POR, CIRSR, AURKA, FBXW7, UBB, FDX1, VLDLR, BPGM, RSAD1, HBQ1, MOSPD1, FTCD, ALOX15, VDAC2, ANK1, NUDT4, SLC6A3, NDUFS2, FN3K, GDE1, BRD4, NNMT, MIOX, ENDOD1, SELENOS, PRDX6, FLVCR2, ASNS, DRD5, ACSF2, SCD5, E2F2, CPOX, CYP4F3, SLC1A5, CYP51A1, ERCC2, REP15, EXO5, NCF2, SIGMAR1, ALOX12, MAPK1, SRI, DCUN1D1, DNAJB6, FDXR, CH25H, HNF4A, P4HTM, RAP1GAP, MINPP1, HSPA9, STAT3, SIDT2, ERFE, SLC2A14, CYP26C1, MPP1, SMAD4, MTDH, PPEF2, SLC38A1, RIOX1, SLC46A1, MYL4, CYP2B6, FH, PLIN4, DOHH, ANO6, B2M, C3, MAPK8, PRIM2, KDM7A, BECN1, ARRDC3, FBXO34, TTC7A, ALDH6A1, HMGB1, ATP6V1G2, CYBB, CYP7B1, GYPA, CYP2A7, ATP6V0C, BOLA2B, CS, SNX4, BOLA2, CYP11B2, NEDD8, ATP6V1C2, CYP26A1, PDX1, CEBPG, CAST, CYP2J2, MAGEF1, GCLM, DUSP1, TMPRSS6, UCP2, HPX, CYB5R3, PHF2, CYP26B1, ULK2, CHAC1, MOCS1, ELAVL1, CDK5RAP1, SLC3A2, NARF, HMOX2, CISD1, OGFOD2, CIAPIN1, STEAP2, NFYA, FABP1, TH, PANX1, UGT1A4, CYP1A2, CTSE, SOD1, ATP6V0A2, SLC25A37, LYRM4, ATG7, UBAC1, IREB2, FTH1, DPP4, OGFOD3, CDKAL1, P4HA2, VMA22, UROD, CLIC2, CYP17A1, WIPI1, CHMP6, UBA52, ALAS1, MARCHF8, FBXL5, SELENBP1, TFF1, HFE, ATP5IF1, MYC, ATP6V1E1, MARCHF2, CISD3, HAVCR1, PGRMC2, MYB, ALOXE3, AQP3, KLHL24, ATP6V1H, GCH1, GPX2, HEPH, EGLN3, DCAF10, SLC2A1, JUN, ICAM4, ATP6V1B1, GLS2, EMC2, BMP2K, NDUFS1, DMTN, TRIM10, UBC, CYP1A1, CYB5R5, HILPDA, PCK2, DRD4, ANGPTL7, MCOLN1, MTOR, SLC4A1, HBZ, ALOX5, TMEM9B, NUBP1, ATG4A, CD44, UQCRFS1, CYP11A1, ABAT, SMOX, NFE2L2, CCND3, RFESD, ALKBH2, EPB42, SLCO1B3, TRAK2, EIF2AK4, ACO1, KHNYN, NDUFV1, HTRA2, ISCA2, GPT2, ALDH1L1, CYP2U1, EZH1, BCAM, ARHGAP1, SFXN1, RBM5, LAMP2, PEBP1, CYP7A1, PICALM, CYP2E1, EPB41, LPIN2, OTUB1, GLRX2, NOX1, SESN2, CYP2W1, SQSTM1, TAL1, IGSF3, CAT, LTO1, CCNB1, ACO2, RIPK1, SLC30A10, CYB5R1, SETD1B, ISCA1, ABCE1, FANCD2, NNT, CISD2, DUOX1, BAP1, DRD2, CYP27A1, MAP3K5, PLOD1, ATP6V1F, DNA2, NDFIP1, HSD17B11, KLF1, HTATIP2, BCL2, DDIT4, SP1, RPL8, RAB11B, HEPHL1, CDO1, GLRX5, CIAO3, TP53, ATP6V0E2, RGS4, PTGIS, TENT5C, FA2H, GLRX3, ELP3, ATP6V1C1, CYP19A1, TFAP2C, AOX1, ATP6V0A4, FTL, STEAP4, CP, CBS, PGRMC1, CYP2A13, HBA2, HSPB1, ACVR1B, ATP6V1D, CYP3A43, CYP20A1, LPIN1, TYW5, NOS1, TGFBR1, GATA1, GAPVD1, TP63, ATP6V1G1, HBD, TRIB3, NECTIN1, NF2, KEAP1, ACSL3, POLA1, ABCC2, GPX4, ALB, SLC2A12, NOS3, EGLN1, CYP2A6, SLC1A4, NFS1, ALAD, ALAS2, DPYD, ATP6V0B, ABCG2, ARHGEF12, RHCE, RAD23A, PHYH, ACP5, NQO1, NEK7, LONP1, PPOX, SCP2, TOP1, PRDX1, MAP1LC3A, H1-0, MAPK9, SIRT1, ZEB1, ATP6V1B2, SLC7A5, MARK3, STMN1, CDKN2A, CYP4X1, RNF123, AIFM2, ULK1, MTRR, PIK3CA, SCARA5, PRDX2, CYP39A1, NR3C1
